Paper: PMC10036560
Gene lists read by software from the paper's tables and supplementary files (Rummagene). Names were converted to human gene symbols, whatever the organism studied; row order is not kept.

Column: 41408_2023_817_MOESM4_ESM.xlsx-Laminins-Gene
Caption: all other ECM molecules and more information on mutations see Fig. S1 and Table **S3**  Table S3
Genes (12): LAMA1, LAMA2, LAMA3, LAMA4, LAMA5, LAMB1, LAMB2, LAMB3, LAMB4, LAMC1, LAMC2, LAMC3

Column: 41408_2023_817_MOESM4_ESM.xlsx-Collagens-Gene
Caption: all other ECM molecules and more information on mutations see Fig. S1 and Table **S3**  Table S3
Genes (44): COL10A1, COL11A1, COL11A2, COL12A1, COL13A1, COL14A1, COL15A1, COL16A1, COL17A1, COL18A1, COL19A1, COL1A1, COL1A2, COL20A1, COL21A1, COL22A1, COL23A1, COL24A1, COL25A1, COL26A1, COL27A1, COL28A1, COL2A1, COL3A1, COL4A1, COL4A2, COL4A3, COL4A4, COL4A5, COL4A6, COL5A1, COL5A2, COL5A3, COL6A1, COL6A2, COL6A3, COL6A5, COL6A6, COL7A1, COL8A1, COL8A2, COL9A1, COL9A2, COL9A3

Column: 41408_2023_817_MOESM4_ESM.xlsx-ADAMs-Gene
Caption: all other ECM molecules and more information on mutations see Fig. S1 and Table **S3**  Table S3
Genes (20): ADAM10, ADAM11, ADAM12, ADAM15, ADAM17, ADAM18, ADAM19, ADAM2, ADAM20, ADAM21, ADAM22, ADAM23, ADAM28, ADAM29, ADAM30, ADAM32, ADAM33, ADAM7, ADAM8, ADAM9

Column: 41408_2023_817_MOESM4_ESM.xlsx-ADAMTS-Gene
Caption: all other ECM molecules and more information on mutations see Fig. S1 and Table **S3**  Table S3
Genes (18): ADAMTS1, ADAMTS12, ADAMTS13, ADAMTS14, ADAMTS15, ADAMTS16, ADAMTS17, ADAMTS18, ADAMTS19, ADAMTS2, ADAMTS20, ADAMTS3, ADAMTS4, ADAMTS5, ADAMTS6, ADAMTS7, ADAMTS8, ADAMTS9

Column: 41408_2023_817_MOESM6_ESM.xlsx-Drugs_DGIdb-Table_S5_3_Druggable_ECM_genes_according_to_the_Drug_Gene_Interaction_database_DGIdb_https_www_dgidb_org; 41408_2023_817_MOESM6_ESM.xlsx-Drugs_DGIdb-Unnamed_1; 41408_2023_817_MOESM6_ESM.xlsx-Drugs_DGIdb-Unnamed_3
Caption: most highly expressed integrins (median 3.76–46.75 transcripts per kilobase million (TPM)) (Fig. 2A, Table **S5**)  Table S5
Genes (56): ADAM10, ADAM17, ADAMTS1, ADAMTS5, COL11A1, COL11A2, COL15A1, COL18A1, COL1A1, COL1A2, COL22A1, COL24A1, COL26A1, COL27A1, COL28A1, COL2A1, COL3A1, COL4A1, COL4A2, COL4A3, COL4A4, COL4A5, COL4A6, COL5A1, COL5A2, COL5A3, COL6A1, COL6A2, COL6A3, COL6A5, COL6A6, ITGA1, ITGA2, ITGA2B, ITGA4, ITGA5, ITGAL, ITGAM, ITGAV, ITGB1, ITGB2, ITGB3, ITGB5, ITGB6, ITGB7, LAMA1, LAMA2, LAMA3, LAMA4, LAMA5, LAMB1, LAMB2, LAMB3, LAMB4, LAMC2, LAMC3
